Paper: PMC4938517
Source: Rummagene, which extracts columns of genes from supplementary tables. Genes are given as human symbols even where the study used another organism, and not in the table's order.

Column: pone.0158777.s005.xlsx-SigTable_Y_vs_O-Unnamed_5
Caption: 591 were upregulated and 1348 were downregulated in old versus young gingival tissue samples (**S4 Table**)  Full list of genes showing significantly differential expression between young and old gingival tissues.(XLSX)  Click here for additional data file
Genes (1740): A2M, AADAC, AADACL2, ABCA10, ABCA13, ABCA3, ABCA6, ABCA7, ABCA8, ABCB1, ABCC2, ABCC9, ABHD16B, ABHD17C, ABI3BP, ABO, ABRACL, ABTB3, ACACB, ACADL, ACE, ACER3, ACOX2, ACSS3, ADA, ADA2, ADAM11, ADAM12, ADAM28, ADAMTS10, ADAMTS12, ADAMTS17, ADAMTS18, ADAMTS2, ADAMTS7, ADAMTS8, ADAMTS9, ADAMTSL1, ADAMTSL5, ADCY1, ADCY2, ADGRA2, ADGRB1, ADGRB2, ADGRB3, ADGRD1, ADGRF1, ADGRF5, ADGRL3, ADGRL4, ADH1B, ADORA2B, ADRA2A, ADRA2B, AEBP1, AGT, AKR1B15, AKR7A3, AKT3, ALDH1A1, ALDH1A3, ALDH1L1, ALDH3A1, ALDH3B2, ALOX12, ALX4, AMTN, AMY2B, ANGPTL1, ANGPTL2, ANGPTL7, ANKDD1A, ANKRD24, ANKRD33B, ANKRD36, ANO2, ANOS1, ANPEP, ANTXR1, ANTXR2, ANXA1, ANXA11, ANXA2, ANXA3, ANXA5, AOC3, AOX1, AP1S2, APCDD1, APLNR, APOBEC3A, APOD, AQP1, AQP3, AQP5, AQP7, AR, ARAP3, ARG2, ARHGAP23, ARHGAP27, ARHGAP28, ARHGAP29, ARHGAP32, ARHGAP40, ARHGAP42, ARHGAP44, ARHGEF10, ARHGEF17, ARHGEF3, ARHGEF40, ARID5B, ARL4D, ARL5A, ARL9, ARMCX1, ARMCX4, ARMH4, ARNT2, ARSB, ARSL, ASPG, ASPN, ASPRV1, ASTN1, ASTN2, ATOH8, ATP10A, ATP13A3, ATP13A4, ATP1A1, ATP1A2, ATP1B1, ATP1B2, ATP8B1, ATP8B2, ATRNL1, AVPR1A, AXIN2, AZGP1, B3GNT3, B3GNT8, B3GNT9, B4GALNT1, B4GALNT4, BAG2, BAK1, BARX1, BATF, BCAP31, BCAR1, BCHE, BCL2, BCL2L1, BCL3, BCL6B, BCO1, BEND3, BEND5, BEND6, BGN, BHLHE22, BHLHE40, BICC1, BMPER, BNC2, BOC, BOD1, BORCS7, BPIFC, BRD2, BRI3BP, BRSK1, BSN, BST1, BTNL9, C11orf96, C12orf75, C14orf132, C17orf107, C1QBP, C1QTNF2, C1QTNF6, C1R, C1orf216, C1orf53, C1orf74, C22orf39, C2orf72, C2orf81, C3orf70, C5, C5AR2, C6orf15, C8orf48, CA14, CA2, CA3, CA5B, CAB39, CACNA2D3, CACNB1, CALD1, CALHM5, CALML5, CAMK1, CAMK2N1, CAMTA1, CAP2, CAPN11, CAPN14, CAPZB, CARD11, CARMIL2, CARMIL3, CASP14, CASQ2, CAST, CAT, CATSPERG, CAVIN1, CAVIN2, CAVIN3, CC2D2A, CCDC102A, CCDC136, CCDC154, CCDC159, CCDC170, CCDC184, CCDC200, CCDC8, CCDC80, CCDC85A, CCDC88B, CCDC9B, CCL2, CCL21, CCM2L, CCN1, CCN2, CCN5, CCNJL, CD177, CD180, CD1C, CD2, CD248, CD27, CD36, CD38, CD3E, CD48, CD5, CD52, CD69, CD7, CDCP1, CDH11, CDH19, CDH2, CDH23, CDH26, CDH3, CDH5, CDH6, CDHR3, CDHR4, CDK14, CDKN2A, CDKN2AIP, CDNF, CDO1, CDR2, CDSN, CEACAM5, CEACAM6, CEACAM7, CECR2, CENPV, CEP126, CEP290, CERCAM, CES4A, CFAP157, CFAP20DC, CFAP418, CFAP44, CFD, CGAS, CHAD, CHADL, CHCHD10, CHI3L1, CHIC1, CHN1, CHP2, CHRD, CHRNA3, CHRNA9, CHST10, CHST14, CHST6, CHST7, CHSY3, CIB1, CILP, CILP2, CITED2, CLCA2, CLDN1, CLDN4, CLDN8, CLEC11A, CLEC14A, CLEC3B, CLMP, CLSTN2, CMBL, CMIP, CMYA5, CNGB1, CNN1, CNPY4, CNRIP1, CNTLN, CNTN2, CNTNAP1, COL12A1, COL14A1, COL16A1, COL1A1, COL1A2, COL21A1, COL23A1, COL24A1, COL26A1, COL27A1, COL28A1, COL3A1, COL5A1, COL5A2, COL5A3, COL6A1, COL6A2, COL6A3, COL6A6, COL8A2, COL9A2, COL9A3, COLEC12, COMP, COPZ2, CORIN, CORO6, COX6B2, COX7A1, CPA3, CPD, CPE, CPED1, CPLX1, CPNE8, CPQ, CPXM1, CPXM2, CRABP1, CREB3L1, CRHBP, CRIP1, CRISPLD1, CRISPLD2, CRLF1, CRNN, CRYBG2, CSDC2, CSGALNACT2, CSK, CSMD2, CSPG4, CST7, CSTB, CTSC, CTSF, CTSK, CTSO, CUBN, CUL4B, CXCL12, CXCL13, CXCL14, CXCL17, CXCL8, CXCR6, CYBA, CYGB, CYP26B1, CYP27A1, CYP27B1, CYP2E1, CYP2S1, CYP2U1, CYP2W1, CYP4X1, CYP51A1, CYRIA, CYS1, CYSRT1, CYTH3, CYTH4, CYTIP, CYTL1, CYYR1, DACT3, DAGLA, DAPP1, DCC, DCHS1, DCLK1, DCLK3, DCN, DDX43, DEFB4A, DENND2A, DENND2B, DEPP1, DHCR24, DHH, DHRS9, DIO2, DIO3, DIPK1B, DIPK1C, DIPK2B, DIRAS1, DIRAS2, DIRAS3, DISP1, DKK2, DKK4, DLL4, DLX2, DMC1, DNAJB1, DNAJC18, DNAJC5, DNALI1, DNASE1L2, DNER, DOC2B, DOCK2, DOK5, DOK6, DOP1B, DPP4, DPT, DPY19L2, DPYSL3, DPYSL4, DSE, DSEL, DSG3, DST, DTX3, DUOX2, DUOXA2, DUSP10, DUSP2, DUSP5, DYNAP, DZIP1L, E2F3, EBF1, EBF2, EBF3, EBF4, EBP, ECRG4, ECSCR, EDAR, EDIL3, EEIG2, EFCC1, EFHC1, EFHD2, EFNB3, EFR3B, EID2B, EIF5A, EIF5A2, ELFN1, ELOVL4, EMB, EME2, EMILIN1, EMILIN3, EML6, EMP1, EMP3, ENO2, ENPEP, ENPP1, ENPP4, ENPP5, ENPP6, ENTPD7, EPB41L4B, EPGN, EPHA1, EPHA2, EPHA3, EPOP, EPS8, EPS8L1, EPS8L2, ERBB2, ERMP1, ERN1, ERO1A, ERO1B, ERV3-1, ESAM, ESRRA, ETHE1, EVC, EXD3, F10, F11R, F8, FABP4, FADS1, FADS2, FADS3, FAIM2, FAM110B, FAM110C, FAM110D, FAM151A, FAM156A, FAM162B, FAM171A1, FAM171B, FAM174B, FAM229B, FAM3D, FAM78A, FAM81A, FAP, FAR2, FARP1, FASLG, FASN, FAT3, FAT4, FAXDC2, FBLN1, FBLN5, FBN1, FBXL7, FCGBP, FCGRT, FCRL3, FDCSP, FER1L6, FEZ1, FFAR2, FGD5, FGF10, FGF18, FGF2, FGF7, FGFBP1, FGFR3, FGL2, FHL1, FHOD3, FIGN, FIGNL2, FILIP1, FKBP10, FLG, FLG2, FLT1, FLT4, FMO1, FMO2, FMOD, FN3K, FNDC1, FNTB, FOSL1, FOXD1, FOXD3, FOXE1, FOXF1, FOXF2, FOXL1, FOXS1, FREM1, FREM2, FRK, FRMD6, FRMD8, FRY, FRZB, FSTL1, FSTL3, FUT3, FUT4, FZD2, FZD4, FZD7, GABRD, GADD45G, GAL3ST4, GALNT15, GALNT16, GALNT17, GALNT3, GALNT5, GAS1, GAS6, GASK1A, GBP6, GCH1, GCLM, GCNT3, GDF10, GDF11, GFRA3, GGT7, GIMAP7, GIMAP8, GIPC3, GJB2, GJB4, GK5, GLDC, GLDN, GLI2, GLIPR1, GLIPR2, GLIS1, GLIS2, GLT8D2, GLTP, GLUL, GNA14, GNA15, GNAO1, GNAZ, GNB3, GNG11, GNG7, GOLGA6L10, GOT2, GPC4, GPC6, GPIHBP1, GPLD1, GPM6B, GPR137C, GPR146, GPR157, GPR158, GPR173, GPR176, GPR183, GPR20, GPR55, GPRC5A, GPRC5B, GPSM1, GPT2, GPX7, GPX8, GREB1, GREM2, GRHL1, GRID1, GRID2IP, GRIK3, GRIK5, GRIN2C, GRIN2D, GRIP2, GRK5, GRN, GRPEL2, GSKIP, GSTA3, GSTM5, GTF2IRD2, GTF2IRD2B, GUCA1A, GUCY1B1, GUCY2D, GXYLT2, GZMB, H3C10, HAAO, HABP4, HAPLN1, HAUS7, HBA1, HBA2, HBB, HBEGF, HCAR2, HCAR3, HDAC1, HDC, HECW1, HELZ2, HEPHL1, HERC5, HEY2, HEYL, HGH1, HHIPL1, HK2, HLA-DRA, HLX, HMCN1, HNRNPL, HOXD4, HOXD9, HRC, HRNR, HS3ST1, HS3ST3A1, HS6ST1, HSD17B11, HSD17B14, HSH2D, HSPA12A, HSPB2, HSPB6, HSPB7, HSPH1, HTRA1, HTRA3, HUNK, ICA1L, IFI16, IFI30, IFI44L, IFIT1, IFIT2, IGDCC4, IGF2, IGF2BP3, IGFBP4, IGFBP5, IGFBP6, IGFBP7, IGIP, IGSF10, IGSF22, IGSF9B, IKBIP, IL17D, IL17RD, IL1A, IL1B, IL1RN, IL2RA, IL2RG, IL36A, IL7R, ILRUN, INAFM1, INHBA, INHBB, IQCK, IQSEC3, IRF6, IRS2, IRX2, ISLR, ISM1, ITGA1, ITGA10, ITGA11, ITGA5, ITGA7, ITGA8, ITGA9, ITGB3, ITGB6, ITGBL1, ITPKC, JADE1, JAKMIP2, JAKMIP3, JAM2, JAZF1, JCAD, JPH3, JSRP1, JUNB, KANK2, KANK3, KANK4, KANSL1L, KAZALD1, KBTBD11, KCNA1, KCNA3, KCND1, KCNE3, KCNE4, KCNH8, KCNJ12, KCNJ5, KCNJ8, KCNK3, KCNMB4, KCNN4, KCNT2, KCP, KCTD12, KCTD5, KDELR3, KDR, KHDRBS3, KIAA0930, KIAA1328, KIAA1614, KIAA1755, KIF26A, KIF5A, KIF5C, KIFC3, KL, KLF12, KLF2, KLF5, KLF9, KLHDC1, KLHDC8A, KLHL30, KLHL6, KLK11, KLK13, KLK8, KRABD2, KRT1, KRT10, KRT13, KRT19, KRT2, KRT20, KRT222, KRT3, KRT33B, KRT4, KRT7, KRT9, KY, LAMB1, LAMB2, LAMB3, LAMB4, LAMC2, LAMP3, LARP6, LBH, LCE1C, LCE2A, LCE2C, LCN10, LCN2, LCOR, LENG9, LGALS1, LGALS7B, LGALS9B, LGALS9C, LGI2, LGI4, LGR5, LHFPL6, LHX8, LIMA1, LIN54, LINGO1, LIPC, LIPE, LIPH, LIPM, LIX1L, LMCD1, LMF1, LMO7, LMOD1, LMTK3, LNX1, LOC728392, LONRF2, LOXL1, LOXL2, LOXL3, LPAR3, LPAR4, LPCAT3, LPL, LRFN5, LRG1, LRP1B, LRP3, LRP4, LRRC2, LRRC4B, LRRC70, LRRN1, LRRN4CL, LRRTM1, LSAMP, LTA4H, LTBP2, LUC7L3, LUM, LURAP1, LXN, LY6G6C, LYNX1, LYPD2, LYPD3, LYVE1, LZTS3, MAB21L1, MAB21L2, MAB21L4, MACC1, MAF, MAGEH1, MAGEL2, MAGI2, MALL, MAMDC2, MAN1C1, MAP1A, MAP1B, MAP2, MAP2K1, MAP2K3, MAP3K20, MAP3K5, MAP3K9, MAPK8IP1, MAPKAPK2, MARK2, MARS2, MARVELD1, MASP2, MAST2, MBOAT1, MBOAT2, MCAM, MCC, MCHR1, MDFI, MEDAG, MEGF6, MEI1, MEOX2, MEX3B, MFAP5, MICU3, MIDN, MLANA, MLIP, MMP10, MMP11, MMP12, MMP13, MMP16, MMP19, MMP2, MMP24, MMP27, MMP3, MMP9, MMRN1, MMRN2, MOCOS, MOK, MOXD1, MPP2, MPPED1, MPPED2, MPZ, MRC2, MSI1, MSMO1, MSRB1, MSX1, MT4, MTCL3, MTERF4, MTLN, MTMR11, MTMR7, MTURN, MTUS1, MUC21, MUC4, MUSTN1, MVB12B, MXRA5, MXRA7, MXRA8, MYCBPAP, MYCN, MYCT1, MYEF2, MYEOV, MYH15, MYO15A, MYO15B, MYO1G, MYO1H, MYORG, MYRIP, MZB1, NAALAD2, NAALADL1, NAALADL2, NACAD, NACC1, NALCN, NAMPT, NAP1L2, NAP1L3, NAT14, NAV3, NBEA, NBL1, NCAM2, NCCRP1, NCMAP, NCOA7, NDNF, NECTIN1, NECTIN2, NEFL, NEGR1, NES, NEXMIF, NFATC4, NFKBIZ, NGF, NHERF1, NHLH1, NHLRC3, NHSL2, NIBAN2, NID1, NID2, NIPSNAP3B, NKD1, NKD2, NKPD1, NLGN2, NLRC3, NMT2, NOTCH4, NPDC1, NPEPPS, NPFF, NPHP3, NPPC, NPR1, NPR2, NPTX2, NPTXR, NR1D1, NR2F1, NR2F2, NRIP2, NRIP3, NRN1, NRTN, NSUN7, NTN1, NTRK2, NTRK3, NUAK1, NUDT10, NUDT11, NUDT16, NUP210, NUP50, NUTM2D, NXPH3, NXPH4, NYAP1, OAF, OBSL1, OLFM2, OLFML1, OLFML2A, OLFML2B, OLFML3, OMD, OPN3, ORMDL1, ORMDL2, OSBP2, OSBPL1A, OSCP1, OSGIN1, OSMR, OSR1, OVGP1, P2RY4, P3H2, P3H3, P3H4, P4HA3, PABPC5, PADI1, PADI3, PALM3, PAPPA, PCDH12, PCDH18, PCDH20, PCDHB12, PCDHB4, PCDHB5, PCDHB6, PCDHB7, PCNX2, PCOLCE, PCOLCE2, PCP4L1, PCSK1N, PCSK9, PDCD1, PDCD1LG2, PDCD6IP, PDE4DIP, PDE6A, PDE7B, PDF, PDGFRA, PDGFRB, PDGFRL, PDK4, PDLIM2, PDPR, PDZD4, PDZK1IP1, PDZRN3, PEAR1, PECAM1, PELI2, PGAM2, PGBD5, PGD, PGM2L1, PGM5, PHF23, PHGDH, PHLDA1, PHLDA2, PHLDA3, PHLPP2, PI3, PIAS2, PIEZO2, PIGZ, PIM2, PIP4P2, PIP5K1B, PITX1, PITX2, PIWIL4, PKD2, PKDCC, PKHD1L1, PLA2G4E, PLAC9, PLCD4, PLCL1, PLEK2, PLEKHA7, PLEKHG4, PLEKHG4B, PLEKHH1, PLEKHH2, PLIN4, PLIN5, PLN, PLPP3, PLPP4, PLPP7, PLSCR1, PLVAP, PLXDC1, PLXNC1, PLXND1, PMAIP1, PMM2, PMP2, PMP22, PNMA2, PNMA8B, PNP, PNPLA3, POGLUT2, POGLUT3, POLI, POU2AF1, POU2AF3, POU6F1, PPFIA4, PPL, PPM1H, PPP1CB, PPP2R5A, PRDM1, PRDM11, PREX2, PRKAR2B, PRKCA, PRKD1, PRKG1, PRND, PRPH2, PRR16, PRRX2, PRSS22, PRSS23, PRSS27, PRSS53, PRTFDC1, PRTG, PRUNE2, PSAP, PSORS1C1, PSORS1C2, PTGER2, PTGER3, PTGES2, PTGIS, PTN, PTP4A2, PTPRCAP, PTPRD, PTX3, PYCR1, PYROXD2, QPRT, RAB11FIP1, RAB38, RAB3IL1, RAB6B, RAB9B, RABL2A, RAC2, RADIL, RAMP2, RARRES2, RASA3, RASD2, RASGRF2, RASL11B, RASL12, RASSF10, RASSF9, RBM43, RBM47, RBPMS2, RCN3, RDH10, RDH13, RECK, REEP2, REEP6, REL, RELB, RELL2, REM1, RERGL, RETSAT, RFLNB, RFTN2, RGCC, RGL1, RGS3, RHBDL2, RHCG, RHOBTB3, RHOH, RHOJ, RHOV, RIPK4, RIPOR3, RND1, RNF112, RNF144A, RNF150, RNF157, RNF180, RNF223, ROBO4, ROR2, RPTN, RSPO3, RTKN2, RTL5, RTN4RL1, RTN4RL2, RUNX1, RYR2, S100A11, S100A12, S100A14, S100A2, S100A4, S100A7, S100A7A, S100A8, S100A9, S100P, S1PR1, S1PR3, SACK1A, SACK1D, SACK1E, SALL2, SAMD11, SANBR, SASH3, SAT1, SBNO2, SBSN, SBSPON, SCARA3, SCARA5, SCCPDH, SCD, SCD5, SCN1B, SCN2B, SCNN1A, SCPEP1, SCUBE1, SCUBE3, SDC2, SDC3, SDF2L1, SEC14L5, SEC16B, SELE, SELENOM, SEMA3A, SEMA3D, SEMA3G, SEMA5A, SEMA6A, SERHL2, SERP2, SERPINB1, SERPINB4, SERPINB9, SERPINF1, SET, SETBP1, SFRP1, SFRP2, SFRP4, SFXN3, SGCB, SGCG, SGIP1, SGK1, SH3RF3, SH3TC1, SHANK1, SHANK3, SHC2, SHC3, SHC4, SHE, SHF, SHISA2, SHISA5, SHISAL1, SHROOM3, SHROOM4, SIDT1, SIRT4, SIT1, SIX1, SIX2, SIX3, SIX4, SLAMF1, SLAMF7, SLC12A6, SLC16A11, SLC16A14, SLC16A8, SLC17A7, SLC1A1, SLC1A5, SLC1A7, SLC22A17, SLC24A3, SLC24A5, SLC25A10, SLC25A23, SLC25A34, SLC2A10, SLC2A4, SLC35C1, SLC35E2B, SLC35F1, SLC37A1, SLC38A1, SLC41A2, SLC43A2, SLC45A1, SLC47A2, SLC52A3, SLC5A1, SLC5A4, SLC60A1, SLC66A3, SLC6A14, SLC6A17, SLC7A11, SLC7A5, SLC7A8, SLC8A2, SLC9A3, SLC9A5, SLIT2, SLIT3, SLITRK3, SLITRK5, SMAD3, SMIM10, SMPD3, SNAI1, SNCA, SNCAIP, SNCG, SNED1, SNPH, SNX21, SNX31, SOBP, SOCS2, SOCS3, SOD2, SOD3, SORBS3, SORCS2, SORT1, SOSTDC1, SOWAHB, SOX10, SOX14, SOX17, SOX8, SP100, SP140, SP5, SPAG4, SPAG9, SPARC, SPATA6L, SPATC1L, SPDL1, SPEG, SPINK5, SPINK9, SPOCK1, SPON1, SPON2, SPRR1B, SPRR2A, SPRR2D, SPRR2F, SPRR3, SPRY1, SPTBN1, SPTBN4, SPTLC3, SQLE, SQOR, SREBF2, SRGAP2, SRL, SRRM3, SSC5D, SSTR1, ST14, ST3GAL2, ST6GALNAC1, ST6GALNAC3, ST8SIA1, STAB2, STAC, STAC2, STARD9, STEAP1, STK32B, STMN3, STRIP2, STUM, STXBP6, STYK1, STYX, SULT1B1, SULT1C4, SUSD2, SUSD5, SV2A, SVEP1, SYCE1L, SYCP2, SYNE3, SYNM, SYNPO2, SYP, SYS1, SYT11, SYT15, SYT8, TACR1, TACSTD2, TAL1, TAMALIN, TAS1R3, TBC1D8B, TBX2, TBX6, TCEAL2, TCEAL7, TCF7L1, TEK, TENT5C, TET1, TEX15, TFAP2B, TFCP2L1, TFF3, TFPI, TGFB3, TGFBI, TGM1, THBS2, THBS4, THEMIS2, THOC3, THRA, THSD7A, THY1, TICAM1, TICRR, TIGD7, TIGIT, TIMP2, TIMP3, TLCD2, TLL1, TLN2, TMC8, TMEM102, TMEM106A, TMEM119, TMEM121, TMEM132B, TMEM132E, TMEM229B, TMEM250, TMEM253, TMEM255B, TMEM26, TMEM263, TMEM273, TMEM35A, TMEM45B, TMEM47, TMEM59L, TMEM74B, TMPRSS11B, TMPRSS11D, TMPRSS11E, TMPRSS11F, TMPRSS5, TMPRSS9, TMSB15B, TNC, TNFAIP2, TNFAIP6, TNFRSF11B, TNFRSF12A, TNFRSF21, TNMD, TNN, TNNC2, TNS1, TNXB, TOR4A, TOX, TP53INP2, TPM1, TPM2, TPM4, TPRG1, TPSAB1, TPSB2, TPST1, TRAF3IP3, TRAF4, TRAM1L1, TRANK1, TREX2, TRIM16, TRIM36, TRIM9, TRO, TRPC6, TSC22D1, TSHZ3, TSPAN11, TSPAN12, TSPAN18, TSPAN2, TSPAN7, TSPAN8, TSPYL2, TSPYL5, TST, TTC21B, TTC22, TTC28, TTC32, TTC9, TTLL12, TTLL7, TTYH2, TUBA1A, TUBB1, TUBB2B, TUBB6, TWIST1, TWIST2, TXNDC17, TYR, TYRP1, UBASH3B, UBE2S, UCHL1, UGCG, ULBP2, ULK2, UNC5CL, USHBP1, USP6NL, VAMP8, VAT1L, VGLL3, VGLL4, VIM, VNN1, VPS37B, VPS9D1, VSTM4, VWC2, VWCE, WASF3, WASHC2A, WDR27, WDR33, WDR49, WDR91, WFDC1, WIPF3, WNK4, WNT11, WNT2B, WNT6, WSCD1, WTIP, XDH, XKR4, XPNPEP2, YPEL1, YPEL4, YWHAZ, ZAP70, ZBED3, ZBTB47, ZBTB7B, ZC3H12A, ZCCHC24, ZEB2, ZFHX4, ZFP28, ZFPM2, ZG16B, ZNF10, ZNF208, ZNF219, ZNF25, ZNF251, ZNF276, ZNF34, ZNF358, ZNF404, ZNF418, ZNF423, ZNF449, ZNF469, ZNF471, ZNF491, ZNF521, ZNF536, ZNF578, ZNF580, ZNF594, ZNF618, ZNF660, ZNF662, ZNF665, ZNF704, ZNF711, ZNF8, ZNF835, ZNF853, ZRANB2, ZXDA

Column: pone.0158777.s003.doc-0-Gene_name
Caption: The amplified genes and utilized primers are listed in **S2 Table**  Gene list and primer sequences for quantitative real-time PCR.(DOC)  Click here for additional data file
Genes (19): ADAM12, IL1A, IL1B, MAPK8, MAPK9, MMP10, MMP11, MMP12, MMP13, MMP16, MMP27, MMP3, MMP9, PDGFB, RECK, SDC2, THBS2, TIMP2, TIMP3
